Paper: PMC12623863
Source: Rummagene, which extracts columns of genes from supplementary tables. Genes are given as human symbols even where the study used another organism, and not in the table's order.

Column: 41467_2025_64985_MOESM3_ESM.xlsx-Supplementary_Data_6-Unnamed_16
Genes (180): ABCA1, ACOXL, ACP2, ACSL6, ADRB1, AFF1, AHCY, AHR, AKNA, AKT2, ANGPTL4, ANKRD28, ANO3, APOB, APOC1, APOH, ARL15, ASTN2, ASXL2, ATP1B2, ATP5MC1, ATXN2, AZIN1, BANP, BCL2, BEND3, BMAL1, BMP7, BNC2, BOLA1, BPTF, BUD13, CACNA1H, CCND1, CCND2, CD300LG, CDKN1A, CEP68, CETP, CHD4, CIBAR2, CMIP, CNTN2, COBLL1, COLEC11, COX19, CPEB4, CRTAC1, CSF1, CTAGE1, CTCFL, CYP26A1, CYTL1, DGKQ, DMRTA2, DNAH10, DNAJC16, DNM3, DNMT3A, DR1, E2F3, EBF1, EEF1G, EMILIN2, ERBB3, ERICH2, EYA1, FADS2, FAM13A, FGF21, FIZ1, FNDC3B, FOXP1, GALNT2, GIMAP7, GIPR, GLB1L, GPAM, GRB2, HAX1, HCN4, HGFAC, HMGA2, HMGCLL1, HNF4A, HPR, HSD17B6, HSPA4, HYOU1, IGF1, INHBC, INO80E, INSR, IRAG1, IRS1, ITPR2, JMJD1C, KAT5, KCNK3, KCNU1, KIT, KLF14, L3MBTL3, LACTB, LCORL, LILRA3, LIPC, LIPG, LPA, LPL, MAFB, MAFF, MAP2K7, MAP4, MCC, MCUB, MGRN1, MLXIPL, MTARC1, NAT2, NID2, NISCH, NKX2-6, NPC1, OPTC, PABPC4, PCCB, PCNX1, PDE3A, PDGFC, PDXDC1, PEMT, PEPD, PGS1, PIK3R1, PLCB3, PLTP, PPARG, PSKH1, PSRC1, PTEN, QKI, RAD51B, RIC8B, RNF157, RSPO3, SCARB1, SHROOM3, SIK2, SLC39A8, SLC4A1, SMIM20, SNX10, SNX11, SNX13, SNX17, TCF15, THOC1, TM6SF2, TMEM151A, TMEM163, TMEM60, TNFAIP8, TRAIP, TRIB1, TRPS1, TTLL4, TYRO3, USP1, USP3, VCAN, VEGFA, VGLL3, VPS13C, VPS53, WNT9A, ZC3H12C, ZDHHC18, ZHX3, ZNF703

Column: 41467_2025_64985_MOESM3_ESM.xlsx-Supplementary_Data_7-Unnamed_13; 41467_2025_64985_MOESM5_ESM.pdf-13-Unnamed_9
Genes (19): AKT2, ASTN2, AZIN1, BNC2, CDKN1A, CPEB4, DNAJC16, ERBB3, HCN4, HMGCLL1, KCNU1, MAP4, MCC, NPC1, PCNX1, RAD51B, TMEM60, VGLL3, ZNF703

Column: 41467_2025_64985_MOESM3_ESM.xlsx-Supplementary_Data_16-Unnamed_1
Genes (20): ACVR1B, AKT1, AZIN1, CCND3, CDK19, DCT, ERBB3, FCGR1A, FGFR1, HSD3B7, KLHL18, KMT2A, LPAR5, LPL, MTOR, NR1H3, OPRL1, PDGFC, PPP5C, VKORC1

Column: 41467_2025_64985_MOESM3_ESM.xlsx-Supplementary_Data_22-Supplementary_Data_22_Mediation_effects_of_the_druggable_genes_on_IR_via_liver_muscle_or_adiposity_traits
Genes (17): ACVR1B, AKT1, CDK19, DCT, ERBB3, FCGR1A, FGFR1, HSD3B7, KLHL18, KMT2A, LPL, MTOR, NR1H3, OPRL1, PDGFC, PPP5C, VKORC1

Column: 41467_2025_64985_MOESM5_ESM.pdf-1-Unnamed_0; 41467_2025_64985_MOESM5_ESM.pdf-18-Unnamed_0
Genes (6): AKT1, CDK19, DCT, LPL, PPP5C, VKORC1

Column: 41467_2025_64985_MOESM5_ESM.pdf-3-Gene
Genes (5): ACVR1B, AKT1, ERBB3, FCGR1A, FGFR1

Column: 41467_2025_64985_MOESM5_ESM.pdf-14-Unnamed_7
Genes (16): ASTN2, AZIN1, BNC2, CDKN1A, CPEB4, DNAJC16, ERBB3, HMGCLL1, KCNU1, MAP4, MCC, PCNX1, RAD51B, TMEM60, VGLL3, ZNF703

Column: 41467_2025_64985_MOESM5_ESM.pdf-22-Nearest
Genes (9): ABCA1, APOH, CD300LG, HNF4A, INHBC, MTARC1, PLCB3, SLC39A8, TM6SF2
